Paper: PMC3766266 (part 103 of 105)
Gene lists read by software from the paper's tables and supplementary files (Rummagene). Names were converted to human gene symbols, whatever the organism studied; row order is not kept.

Column: 1476-4598-12-70-S6.xlsx-c2_all_v3_1_symbols_7ARACNE_FAe-Unnamed_1146
Genes (14): AP3S2, CDC123, CUL3, ENTPD3, ITPRIP, LCP1, MMP2, NOL11, PLK2, SZRD1, TMEM120A, ZGPAT, ZMYND11, ZNF501

Column: 1476-4598-12-70-S6.xlsx-c2_all_v3_1_symbols_7ARACNE_FAe-Unnamed_1147
Genes (14): ABCB1, DCDC2, DPT, EIF2AK1, IPO5, KIF15, LIN7C, MMP9, MRPL45, PIM2, PROSER1, TAX1BP3, TLE6, VEGFB

Column: 1476-4598-12-70-S6.xlsx-c2_all_v3_1_symbols_7ARACNE_FAe-Unnamed_1148
Genes (16): C11orf58, DDT, ELF4, FDXR, KLHL18, KMT2A, MDH1B, NFAM1, PBXIP1, PCBP1, PCMT1, PNO1, TAF10, TMEM167A, TNFAIP1, VHL

Column: 1476-4598-12-70-S6.xlsx-c2_all_v3_1_symbols_7ARACNE_FAe-Unnamed_1149
Genes (15): ADAM17, AK2, CBX1, CCNB1, CHMP1A, DEAF1, FBXO46, GTF2A1, MLANA, P4HTM, PDLIM4, PLK1, PTGES2, STAR, SUB1

Column: 1476-4598-12-70-S6.xlsx-c2_all_v3_1_symbols_7ARACNE_FAe-Unnamed_1150
Genes (16): ARC, ARNT, ASH1L, CALB2, CNR1, ETS2, EXOSC8, LCTL, MSH6, MSN, RBM5, SHISAL1, STX7, TNFSF13B, VPS13B, WFDC2

Column: 1476-4598-12-70-S6.xlsx-c2_all_v3_1_symbols_7ARACNE_FAe-Unnamed_1151
Genes (14): ANKRD22, ATP11B, ATXN7L3, BEGAIN, COL16A1, DDR2, GPR3, KCTD6, KIAA0232, PDHX, PHF21B, RTN4, TFB2M, TUBG1

Column: 1476-4598-12-70-S6.xlsx-c2_all_v3_1_symbols_7ARACNE_FAe-Unnamed_1152
Genes (16): AMDHD1, ARAP2, ARID2, BMP8B, EEF1A1, FBH1, PFKM, PPIG, RCN3, RECK, REL, SNTN, TTC9, UBAP2, WNT7B, ZNF195

Column: 1476-4598-12-70-S6.xlsx-c2_all_v3_1_symbols_7ARACNE_FAe-Unnamed_1153
Genes (15): APBB2, ATXN7, C19orf25, CASP7, GPD2, IL1RN, MASP1, MEIS1, PARP11, PSMC3IP, SNX16, SPSB2, SRSF11, WBP4, ZNF274

Column: 1476-4598-12-70-S6.xlsx-c2_all_v3_1_symbols_7ARACNE_FAe-Unnamed_1154
Genes (15): CAPRIN1, CKAP2, CYP27B1, EPPIN, FGD3, HTR1F, IL18BP, MYO1A, NR2C2, PHF21A, RASA3, RWDD2B, SKP2, SLC2A10, TCEAL1

Column: 1476-4598-12-70-S6.xlsx-c2_all_v3_1_symbols_7ARACNE_FAe-Unnamed_1155
Genes (13): ADK, ARHGEF6, BAGE, EPHA6, EXOSC3, KCNJ6, LRTOMT, MAD2L1, PRPS1, RPIA, SMG1, TMEM107, XPO1

Column: 1476-4598-12-70-S6.xlsx-c2_all_v3_1_symbols_7ARACNE_FAe-Unnamed_1156
Genes (15): ABCF1, CDKN1A, CLIC1, FANCM, HTR4, KIF21B, MARCKSL1, NCOA1, NIBAN2, NIPAL3, NUFIP1, OR5H1, POLE3, TMEM134, TYMP

Column: 1476-4598-12-70-S6.xlsx-c2_all_v3_1_symbols_7ARACNE_FAe-Unnamed_1157
Genes (15): ANKRD17, APP, ISG15, ITGB3BP, JUND, KRT20, MCUB, OR5H14, PDZRN3, PPP2R5E, RAPGEF2, TNNI2, TRNT1, TXN, UBE3D

Column: 1476-4598-12-70-S6.xlsx-c2_all_v3_1_symbols_7ARACNE_FAe-Unnamed_1158
Genes (16): ANKRD35, DFFA, FANCF, GLMN, H2AZ1, H3C2, HOXD13, LRRN1, NBEAL2, NDUFAF4, OR5K4, PTGR1, PTK2B, SH3GL3, TUBA1A, WDFY4

Column: 1476-4598-12-70-S6.xlsx-c2_all_v3_1_symbols_7ARACNE_FAe-Unnamed_1159
Genes (16): CCNG2, CFLAR, COL8A1, CREB3L2, DDA1, EFS, ERBIN, GATA3, GPN3, GSN, IFNW1, IFT38, IRAK2, RPL10A, SNAP25, VCPIP1

Column: 1476-4598-12-70-S6.xlsx-c2_all_v3_1_symbols_7ARACNE_FAe-Unnamed_1160
Genes (13): AJUBA, BRCC3, EPS8, FOXS1, HNF4A, LDHC, LMO2, PPARG, RER1, RRN3, RSPH1, ST8SIA4, TBC1D23

Column: 1476-4598-12-70-S6.xlsx-c2_all_v3_1_symbols_7ARACNE_FAe-Unnamed_1161
Genes (15): ATR, CAND2, CAPG, CASK, CLIC1, CYP24A1, IGSF6, IRF8, LTA, POLR2B, SHISA8, TMEM131L, TMEM45A, TOX, WAS

Column: 1476-4598-12-70-S6.xlsx-c2_all_v3_1_symbols_7ARACNE_FAe-Unnamed_1162
Genes (16): BIRC5, CBX8, CPSF6, DZIP3, FOXD1, GRIK1, HDAC11, HGF, INTS9, KCTD12, ME1, MUC2, PSMG1, RPTN, SLC9A6, TRPV2

Column: 1476-4598-12-70-S6.xlsx-c2_all_v3_1_symbols_7ARACNE_FAe-Unnamed_1163
Genes (16): CIITA, CRACDL, ETNK1, FBLN2, FHL2, GTF2A2, MRPS31, PKIB, PTPRF, SEMA6D, SENP1, SERPINA11, SF3A3, TBC1D31, TIMM29, TRAT1

Column: 1476-4598-12-70-S6.xlsx-c2_all_v3_1_symbols_7ARACNE_FAe-Unnamed_1164
Genes (16): ADAMTS7, AKIRIN2, CD7, CDKN1C, COLQ, EPB41L2, EXOSC2, FAM76A, H3C4, KCNH8, LARGE1, NECTIN3, NUP62, TMEM144, TNFRSF10D, ZDHHC6

Column: 1476-4598-12-70-S6.xlsx-c2_all_v3_1_symbols_7ARACNE_FAe-Unnamed_1165
Genes (16): ABHD10, CCDC71L, CHKB, COXFA4L3, CUL9, EGLN1, EGR4, KIF2A, LRRC37B, MEF2A, METAP2, NFE2L2, PLEKHG5, ZBTB7B, ZCWPW2, ZNF350

Column: 1476-4598-12-70-S6.xlsx-c2_all_v3_1_symbols_7ARACNE_FAe-Unnamed_1166
Genes (15): CCDC117, CCT6A, CXCL16, DHX9, DRC2, HNF1A, HNRNPL, IFI44L, IQGAP2, NCAPG, PANK1, RXYLT1, SET, SLC13A3, TAGLN3

Column: 1476-4598-12-70-S6.xlsx-c2_all_v3_1_symbols_7ARACNE_FAe-Unnamed_1167
Genes (15): ARID3A, ASF1A, CBFB, CLIP4, DICER1, DIMT1, GINS1, GTF2E1, IDE, KCNJ2, LY86, MAPK12, MUC5AC, RPLP0, SRSF10

Column: 1476-4598-12-70-S6.xlsx-c2_all_v3_1_symbols_7ARACNE_FAe-Unnamed_1168
Genes (16): ARCN1, CCR6, CENPH, CHL1, CSTA, CYLD, FNBP4, KCNN2, LARS2, LIMA1, MRC2, MYRIP, NRBP2, NUDCD1, SH2B3, STK26

Column: 1476-4598-12-70-S6.xlsx-c2_all_v3_1_symbols_7ARACNE_FAe-Unnamed_1169
Genes (14): ARL1, C2CD4B, CCNB2, CNTN6, CRISPLD2, DTX3L, FDPS, HLA-DMB, IER3, OTUD6B, RAP1GDS1, TOR1AIP1, TRAF4, ZNF662

Column: 1476-4598-12-70-S6.xlsx-c2_all_v3_1_symbols_7ARACNE_FAe-Unnamed_1170
Genes (16): ARHGAP17, CD37, HNRNPD, IGF2, KCNQ1, MND1, MVP, NEK11, PSMA6, PSMC3IP, RALBP1, SEC23IP, SLC6A4, TASP1, ZNF264, ZNF35

Column: 1476-4598-12-70-S6.xlsx-c2_all_v3_1_symbols_7ARACNE_FAe-Unnamed_1171
Genes (16): APBB1, ATP5PD, CHTOP, CLEC3B, CORO1A, IGBP1, IL1RAP, IL20RB, KCNG3, MCM7, MGME1, PRRT3, SLC6A6, SPATA13, ST3GAL5, VSIR

Column: 1476-4598-12-70-S6.xlsx-c2_all_v3_1_symbols_7ARACNE_FAe-Unnamed_1172
Genes (16): AADACL2, ABCB7, CXCR6, ECD, GZMH, HPS6, KITLG, MOAP1, PCLAF, PIK3R1, PRSS1, RB1CC1, SCGB2A1, TMEM167B, USP6NL, VAMP8

Column: 1476-4598-12-70-S6.xlsx-c2_all_v3_1_symbols_7ARACNE_FAe-Unnamed_1173
Genes (16): CCL4, CCR3, FBXO44, GTF2I, KCNIP1, MME, PAIP1, PIP4P1, PLCL2, POLE2, PRMT7, RBM3, SERPINB13, SGPL1, SLC25A46, TMEM91

Column: 1476-4598-12-70-S6.xlsx-c2_all_v3_1_symbols_7ARACNE_FAe-Unnamed_1174
Genes (15): AFF1, BBLN, BRD7, CARM1, CCR5, CDC5L, EPB41, GFPT1, KLC3, MAP2K2, PCLAF, RO60, TRAF5, TSC22D4, VSIR

Column: 1476-4598-12-70-S6.xlsx-c2_all_v3_1_symbols_7ARACNE_FAe-Unnamed_1175
Genes (16): BLM, BTF3L4, C1QBP, CDC42BPA, CUEDC2, FAM229B, FNIP2, GPR137B, ITIH1, KL, LDHB, NUDC, POLR3A, SERPINI1, SH2B3, SKIC8

Column: 1476-4598-12-70-S6.xlsx-c2_all_v3_1_symbols_7ARACNE_FAe-Unnamed_1176
Genes (15): ATF1, ATP5MG, BEX3, CCL3, CRP, CSNK2A1, FNDC3B, HS2ST1, HSPA4L, INSR, MSRA, PGAP3, PKMYT1, ST13, SYNPR

Column: 1476-4598-12-70-S6.xlsx-c2_all_v3_1_symbols_7ARACNE_FAe-Unnamed_1177
Genes (15): CD59, IRAK4, MAGI1, MTERF3, MYL12B, NAALADL2, NQO1, NUP155, OR5H6, PPP2R5D, PTK2, RNF126, SLC4A1AP, TCEAL3, TCF3

Column: 1476-4598-12-70-S6.xlsx-c2_all_v3_1_symbols_7ARACNE_FAe-Unnamed_1178
Genes (14): CD28, CEP43, GPR15, HOOK1, NIFK, NME5, PLCD3, PSMD10, RAC1, SLA, SNRPA1, STAT5A, VPS11, ZNF639

Column: 1476-4598-12-70-S6.xlsx-c2_all_v3_1_symbols_7ARACNE_FAe-Unnamed_1179
Genes (15): ATP11B, CMTM6, CYP2C18, DUT, EPRS1, HAAO, PCBD1, PLCL1, POLR2B, PSMB8, STMN1, TMC6, WLS, ZNF93, ZPLD1

Column: 1476-4598-12-70-S6.xlsx-c2_all_v3_1_symbols_7ARACNE_FAe-Unnamed_1180
Genes (15): BCAN, DDC, FITM2, GNE, KLHL24, LIG1, MMP27, NMNAT2, PLCXD2, QPCT, RCL1, RPS27, SEC24D, SRRM1, STX7

Column: 1476-4598-12-70-S6.xlsx-c2_all_v3_1_symbols_7ARACNE_FAe-Unnamed_1181
Genes (15): AMBRA1, BCLAF1, CTSC, CYTL1, GFPT2, IDUA, LRRN3, NOLC1, P2RX1, PKIB, PLA2G4C, PTPN2, SENP2, WDR54, ZDHHC23

Column: 1476-4598-12-70-S6.xlsx-c2_all_v3_1_symbols_7ARACNE_FAe-Unnamed_1182
Genes (15): CCR8, CPAP, CUL4A, FBN1, FH, INSIG2, MCTS1, PHLPP2, POM121, PRKCG, REXO1, ST6GAL1, TES, TEX55, USP33

Column: 1476-4598-12-70-S6.xlsx-c2_all_v3_1_symbols_7ARACNE_FAe-Unnamed_1183
Genes (14): CD84, CXCR4, FLII, GSTT4, KALRN, KIF6, KLC4, METTL4, MRPS14, MTMR7, POLR2H, SIRT7, SLC12A6, SPG21

Column: 1476-4598-12-70-S6.xlsx-c2_all_v3_1_symbols_7ARACNE_FAe-Unnamed_1184
Genes (13): CYBA, DNAJB9, EFCC1, F11R, FAM43A, HELZ, KPNA4, MTCH2, P3H4, PRAF2, RPL30, RPL35, XRCC5

Column: 1476-4598-12-70-S6.xlsx-c2_all_v3_1_symbols_7ARACNE_FAe-Unnamed_1185
Genes (14): ATP5PO, CASP8AP2, CHEK2, CWF19L2, GOLIM4, MCL1, NDFIP2, PPP2R3A, PPP3CA, PRR18, SEC22B, SPEG, SRD5A1, ZNF697

Column: 1476-4598-12-70-S6.xlsx-c2_all_v3_1_symbols_7ARACNE_FAe-Unnamed_1186
Genes (15): AGTR1, ALYREF, EFTUD2, ITPR3, LMLN, MLPH, MRPS31, NDFIP1, PARP16, RIMS2, RPL39, RUVBL1, SLC20A1, TRAF3IP2, WEE1

Column: 1476-4598-12-70-S6.xlsx-c2_all_v3_1_symbols_7ARACNE_FAe-Unnamed_1187
Genes (14): CAPZA1, CPA3, FUT7, GPR18, HAT1, HOXC6, NFYA, P2RY6, PDCD2, SESN1, TRAP1, TTLL13, ZC3H4, ZCCHC8

Column: 1476-4598-12-70-S6.xlsx-c2_all_v3_1_symbols_7ARACNE_FAe-Unnamed_1188
Genes (15): BCAT1, CD63, DZIP1L, EFCAB7, ESR2, GPX8, KCNMB2, PRMT5, SNRPG, SRSF7, SSBP1, TASOR, TMPO, TRPC1, XPC

Column: 1476-4598-12-70-S6.xlsx-c2_all_v3_1_symbols_7ARACNE_FAe-Unnamed_1189
Genes (14): ABCF2, ACAP2, ARHGAP10, ATP6V0A2, DPH3, MGAT4B, PTMA, RASSF8, RECQL, STK10, TFF1, TGM1, UBAP2L, UBE2E3

Column: 1476-4598-12-70-S6.xlsx-c2_all_v3_1_symbols_7ARACNE_FAe-Unnamed_1190
Genes (13): AFG2B, CLDN3, CPT1A, DKC1, GSTM3, MCUR1, NEK10, NONO, PLAGL2, PLK2, RNF2, SLC13A2, SLC35E1

Column: 1476-4598-12-70-S6.xlsx-c2_all_v3_1_symbols_7ARACNE_FAe-Unnamed_1191
Genes (15): AZI2, C1orf54, CDCA4, DOP1B, FCHSD2, NFATC1, RAD52, RBM42, SLC1A4, SPAG5, TAFA5, TJAP1, TMEM128, TPRG1, UGT2B15

Column: 1476-4598-12-70-S6.xlsx-c2_all_v3_1_symbols_7ARACNE_FAe-Unnamed_1192
Genes (14): ARHGAP21, CDC42, CRYZL1, EDEM1, EPM2AIP1, LRRC8B, NEU2, OLFM4, PCTP, PLA2G10, PMPCB, RIMOC1, SEC62, UBR2

Column: 1476-4598-12-70-S6.xlsx-c2_all_v3_1_symbols_7ARACNE_FAe-Unnamed_1193
Genes (14): ANLN, BRD8, CEBPA, CNTN1, CYCS, CYTIP, FAM32A, PCCB, PLCD1, SIGIRR, TXNDC15, USP1, ZNF267, ZNF473

Column: 1476-4598-12-70-S6.xlsx-c2_all_v3_1_symbols_7ARACNE_FAe-Unnamed_1194
Genes (15): BSCL2, GORASP1, GRIP2, MAP6, MED17, OXA1L, PAK3, PCNA, PLSCR3, PPP2CA, PPP4R1, TMIGD1, TOE1, TREML2, ZDHHC6

Column: 1476-4598-12-70-S6.xlsx-c2_all_v3_1_symbols_7ARACNE_FAe-Unnamed_1195
Genes (15): AGO1, CDC25C, HLTF, LIG3, LZTFL1, MRPL41, PDX1, PPIG, SEH1L, SGSH, SLC4A7, TAC1, TMBIM1, UBTD1, VAMP5

Column: 1476-4598-12-70-S6.xlsx-c2_all_v3_1_symbols_7ARACNE_FAe-Unnamed_1196
Genes (15): CCNA1, CCR1, CHRNA10, DBP, DHX30, ERCC4, GTF2E1, HMG20B, IQGAP3, KYAT3, LYZL4, MASP1, ORMDL1, PHYH, STKLD1

Column: 1476-4598-12-70-S6.xlsx-c2_all_v3_1_symbols_7ARACNE_FAe-Unnamed_1197
Genes (15): ADK, CALR, DDB2, DYNLT1, EFHC2, HNRNPUL1, KIF9, LDB2, MAZ, NFATC2IP, PCP4, POFUT1, SAFB, SASS6, SLC6A20

Column: 1476-4598-12-70-S6.xlsx-c2_all_v3_1_symbols_7ARACNE_FAe-Unnamed_1198
Genes (13): GSTA2, KEAP1, LSM5, MAP2, PIP5K1C, PRDM2, PRSS50, PSMA3, SH2D1A, SLC25A15, SRGAP2C, SUPT16H, TMEM220

Column: 1476-4598-12-70-S6.xlsx-c2_all_v3_1_symbols_7ARACNE_FAe-Unnamed_1199
Genes (12): CD22, CMPK1, DEF6, ERBIN, ERGIC2, GJB5, KYNU, PLXNB1, SUPV3L1, TTBK2, XPO4, XPO7

Column: 1476-4598-12-70-S6.xlsx-c2_all_v3_1_symbols_7ARACNE_FAe-Unnamed_1200
Genes (15): BLM, DLGAP2, DNAI3, ELMO2, GALNT4, LGALS1, NFATC3, NUP62, PFKFB4, PPP1CC, PWP2, STRN, TLE1, TLE4, TRAIP

Column: 1476-4598-12-70-S6.xlsx-c2_all_v3_1_symbols_7ARACNE_FAe-Unnamed_1201
Genes (14): ARHGEF10, ARHGEF16, BMP2, CLK2, DOK3, EIF3H, GTF2A1, HMGCS1, MAPKAPK3, NDUFS3, PRR15L, SLC17A1, TASOR, UCN2

Column: 1476-4598-12-70-S6.xlsx-c2_all_v3_1_symbols_7ARACNE_FAe-Unnamed_1202
Genes (15): CD1A, CD63, CDK7, CELSR3, DNAI2, HDAC4, HHAT, HMGB1, KICS2, NDUFA8, NF1, PLG, SFMBT1, SLC1A5, SYN1

Column: 1476-4598-12-70-S6.xlsx-c2_all_v3_1_symbols_7ARACNE_FAe-Unnamed_1203
Genes (15): ANGEL2, BICC1, C3orf62, CLEC7A, CYP1A1, DCAF7, DNAAF4, DNASE1L3, INTS12, LITAF, MTHFD2, RPL27, SELPLG, UGGT2, WEE1

Column: 1476-4598-12-70-S6.xlsx-c2_all_v3_1_symbols_7ARACNE_FAe-Unnamed_1204
Genes (13): DENND2B, DPH5, ERBB3, FEZF2, GOT1, GTF2F2, LMO4, NFE2L2, NOB1, PPP6R1, PTRHD1, SELPLG, UBA7

Column: 1476-4598-12-70-S6.xlsx-c2_all_v3_1_symbols_7ARACNE_FAe-Unnamed_1205
Genes (15): BRD7, CACNB2, CD274, CD80, CLIP1, IFTAP, PDE2A, PROK2, PTPN2, RAP1B, SEMA3G, SLC37A4, STX8, TBL3, ZHX3

Column: 1476-4598-12-70-S6.xlsx-c2_all_v3_1_symbols_7ARACNE_FAe-Unnamed_1206
Genes (15): CADM1, CAPN3, CD200R1L, CKLF, CREB3, DCP1A, GPATCH2, MUC20, PLEK, PPP2R5A, RAB2A, SGPP1, TAF5, TFDP2, YME1L1

Column: 1476-4598-12-70-S6.xlsx-c2_all_v3_1_symbols_7ARACNE_FAe-Unnamed_1207
Genes (14): ACSL4, BCL10, CMKLR2, FBXL2, FXN, GDE1, HGD, KIF3B, MCCC2, NRGN, NXPH2, PPP1R2, RGS18, TOMM20

Column: 1476-4598-12-70-S6.xlsx-c2_all_v3_1_symbols_7ARACNE_FAe-Unnamed_1208
Genes (15): ATF4, BOLA1, CDK5R1, FPR3, LIN7A, LRIG1, MASP1, MPHOSPH8, NBL1, NMB, PCBD2, PSD, RAMP1, SLCO2A1, UBE2E1

Column: 1476-4598-12-70-S6.xlsx-c2_all_v3_1_symbols_7ARACNE_FAe-Unnamed_1209
Genes (15): ADI1, CSF1R, HADHA, JDP2, NUP210, PEX13, PPID, PRR23A, RYBP, SLC39A14, SMAD4, TACR1, TMEM120A, USP39, ZMYND19

Column: 1476-4598-12-70-S6.xlsx-c2_all_v3_1_symbols_7ARACNE_FAe-Unnamed_1210
Genes (15): AK2, ANXA11, C6orf89, CDCA7, CTSB, MED24, NELFA, NRF1, POU1F1, RBP2, RPL4, RPS2, SAT1, SH3BGRL3, U2AF1

Column: 1476-4598-12-70-S6.xlsx-c2_all_v3_1_symbols_7ARACNE_FAe-Unnamed_1211
Genes (14): ACVR2B, APEX1, ATXN3, CLCN5, COG4, DAPP1, GSTT2, IFRD1, MMACHC, NUP42, PROS1, RBP1, SRSF4, USP21

Column: 1476-4598-12-70-S6.xlsx-c2_all_v3_1_symbols_7ARACNE_FAe-Unnamed_1212
Genes (14): ATP2B1, CDC25B, CDR2, ELANE, IPO11, NFATC2IP, PIGP, RNF130, SENP7, SUV39H2, TIMP1, TM4SF18, TMEM8B, TP53

Column: 1476-4598-12-70-S6.xlsx-c2_all_v3_1_symbols_7ARACNE_FAe-Unnamed_1213
Genes (14): APBA1, EGF, GASK1B, IFIT2, PCDH1, PDX1, PFDN2, PLSCR1, POLM, SEMA3D, UQCRC1, WWTR1, ZBTB11, ZNF608

Column: 1476-4598-12-70-S6.xlsx-c2_all_v3_1_symbols_7ARACNE_FAe-Unnamed_1214
Genes (14): ACKR3, ADSL, CAMK4, CDC20, CDC42BPA, CIAPIN1, CSTF3, ERICH6, LYN, MLEC, NUCKS1, PHLDB2, PPIL6, RTL8A

Column: 1476-4598-12-70-S6.xlsx-c2_all_v3_1_symbols_7ARACNE_FAe-Unnamed_1215
Genes (14): CACYBP, CCDC80, CLCN1, DBF4, DCAF5, DTL, GPR171, LAMC2, MCL1, MYT1L, PSMD9, RNF130, RNGTT, USP1

Column: 1476-4598-12-70-S6.xlsx-c2_all_v3_1_symbols_7ARACNE_FAe-Unnamed_1216
Genes (14): CCDC191, CDC27, CDKN2C, CENPC, E2F8, ETS1, GYPE, HOXB7, IGSF10, NCAM1, PEX3, QRICH1, TSFM, UCP2

Column: 1476-4598-12-70-S6.xlsx-c2_all_v3_1_symbols_7ARACNE_FAe-Unnamed_1217
Genes (13): AGMAT, BABAM2, C1QB, C2orf76, C3orf80, CLIC4, CYRIB, GEN1, GOLGB1, KDM5C, PLEKHH1, SMG7, TSR2

Column: 1476-4598-12-70-S6.xlsx-c2_all_v3_1_symbols_7ARACNE_FAe-Unnamed_1218
Genes (13): BCAT1, BCHE, CEP95, DENND2C, EIF3F, MC1R, NF2, NXT2, PARP9, PLCG1, PPP2R5E, RANBP2, RTN4IP1

Column: 1476-4598-12-70-S6.xlsx-c2_all_v3_1_symbols_7ARACNE_FAe-Unnamed_1219
Genes (13): ARPC2, ATP5F1A, FKBP3, GFAP, HSPBAP1, NDC1, NIPBL, PDE12, RLN1, SCNM1, SKAP2, SNRPF, STX7

Column: 1476-4598-12-70-S6.xlsx-c2_all_v3_1_symbols_7ARACNE_FAe-Unnamed_1220
Genes (14): ACTG1, CCAR1, CSNK2A2, FOXN3, HEG1, MAN2A2, MKI67, OAT, PEX5L, POLR2D, TDG, THBD, TOP2B, TYMS

Column: 1476-4598-12-70-S6.xlsx-c2_all_v3_1_symbols_7ARACNE_FAe-Unnamed_1221
Genes (14): CDK7, DDX10, E2F7, GK, H1-10, LIPH, MAPRE2, MIB1, NANOS1, NEDD8, PIP4K2A, TIMELESS, USP1, VASP

Column: 1476-4598-12-70-S6.xlsx-c2_all_v3_1_symbols_7ARACNE_FAe-Unnamed_1222
Genes (14): ALG12, BTRC, CNOT7, CYP4F12, KAT2B, MAP4K1, OXCT1, RAC2, SCNN1G, TIMM10, TMCC1, TMEM207, TOGARAM2, WNT2B

Column: 1476-4598-12-70-S6.xlsx-c2_all_v3_1_symbols_7ARACNE_FAe-Unnamed_1223
Genes (14): ATP13A4, CRLF3, GNAT1, KRTCAP2, MRPL39, MSANTD4, NASP, NUDT7, ORC3, PPY, PRDX3, TBCE, TFDP2, YARS1

Column: 1476-4598-12-70-S6.xlsx-c2_all_v3_1_symbols_7ARACNE_FAe-Unnamed_1224
Genes (14): AKAP9, DCUN1D1, EWSR1, GNG3, GTF2IRD1, IVD, LIN9, MUC4, ORC1, PAQR9, PDE1B, POU1F1, PTPRU, STAU1

Column: 1476-4598-12-70-S6.xlsx-c2_all_v3_1_symbols_7ARACNE_FAe-Unnamed_1225
Genes (14): AMMECR1, DAAM2, FBXO6, GALNT12, KLF6, ME3, MED1, MELTF, NEK7, PLSCR4, QKI, SHH, SMS, UBP1

Column: 1476-4598-12-70-S6.xlsx-c2_all_v3_1_symbols_7ARACNE_FAe-Unnamed_1226
Genes (14): ASPNAT, C11orf58, CD34, DHX15, DUSP6, EID1, EPHB4, LAMP1, MISO1, PFAS, PHLPP1, PPP2R5C, PRDX3, PRLH

Column: 1476-4598-12-70-S6.xlsx-c2_all_v3_1_symbols_7ARACNE_FAe-Unnamed_1227
Genes (14): ABRAXAS2, ARFGAP1, ETS1, GLE1, HGFAC, JUND, LTAP1, LXN, PHKA2, ROBO1, SMC1A, STRADA, UBAP2L, VSIG10L

Column: 1476-4598-12-70-S6.xlsx-c2_all_v3_1_symbols_7ARACNE_FAe-Unnamed_1228
Genes (14): CDK2AP1, CDK5R2, DOK7, DPF3, FZD7, HSPA13, IGLL1, LZTS2, NEXMIF, RARRES1, SBNO1, TRDMT1, WBP11, WDR75

Column: 1476-4598-12-70-S6.xlsx-c2_all_v3_1_symbols_7ARACNE_FAe-Unnamed_1229
Genes (13): ADRA2C, COX5A, DHFR, HBG2, IFT80, KCNA2, ME1, NGDN, NUF2, SCEL, STMN1, TAX1BP1, UBXN7

Column: 1476-4598-12-70-S6.xlsx-c2_all_v3_1_symbols_7ARACNE_FAe-Unnamed_1230
Genes (14): AKAP17A, ALDH1A1, ARSD, ELK4, F8, FGD6, GPR78, KITLG, NCAPG2, NPEPPS, PUS3, RGN, SPTSSB, TRAPPC6A

Column: 1476-4598-12-70-S6.xlsx-c2_all_v3_1_symbols_7ARACNE_FAe-Unnamed_1231
Genes (12): ABCC10, ATXN10, GBA3, IL9R, LIAS, MELK, MTF2, PGD, RBM10, RSPH4A, SLC7A14, ZNF322

Column: 1476-4598-12-70-S6.xlsx-c2_all_v3_1_symbols_7ARACNE_FAe-Unnamed_1232
Genes (13): BTK, CCDC6, CCK, EIF1AY, FIGNL1, N4BP2, NUP214, PADI2, PLD1, PRRX1, TCF12, TULP3, ZNF547

Column: 1476-4598-12-70-S6.xlsx-c2_all_v3_1_symbols_7ARACNE_FAe-Unnamed_1233
Genes (13): AK2, CAVIN3, CHRNA9, GNA12, HIGD1A, HSD17B11, INPP5D, KIF2C, MCM5, PGLYRP2, RFC4, TNFSF10, YIPF2

Column: 1476-4598-12-70-S6.xlsx-c2_all_v3_1_symbols_7ARACNE_FAe-Unnamed_1234
Genes (13): ACTL7B, CBX5, COIL, DDX10, EEF1G, GNAQ, HP1BP3, NSUN7, PSMD9, SNAPC5, SSBP1, TBL1XR1, UBE2W

Column: 1476-4598-12-70-S6.xlsx-c2_all_v3_1_symbols_7ARACNE_FAe-Unnamed_1235
Genes (12): ADAMTSL5, BACH2, C6orf132, CNGA1, FAS, HBD, MCCC1, MMP23B, PRC1, RPL35A, USP1, WDSUB1

Column: 1476-4598-12-70-S6.xlsx-c2_all_v3_1_symbols_7ARACNE_FAe-Unnamed_1236
Genes (13): ACTR3, CCR1, CHAF1B, CRACD, DIABLO, GABRP, IGF2BP2, MND1, POMP, RPL5, SNX18, TIA1, UXS1

Column: 1476-4598-12-70-S6.xlsx-c2_all_v3_1_symbols_7ARACNE_FAe-Unnamed_1237
Genes (13): AK2, BCL6, CCSAP, CDK14, CEP112, CHAF1A, CYP7A1, H2AZ2, KLHL23, NEK1, NPFFR2, NXPE3, PSMA3

Column: 1476-4598-12-70-S6.xlsx-c2_all_v3_1_symbols_7ARACNE_FAe-Unnamed_1238
Genes (13): ACLY, CDC7, FAM76B, MTHFD2, P3H2, PABPN1, PCLO, PMPCA, PPP3R1, PRR13, RCHY1, U2AF1L4, VMO1

Column: 1476-4598-12-70-S6.xlsx-c2_all_v3_1_symbols_7ARACNE_FAe-Unnamed_1239
Genes (10): ADCY7, ANP32B, KITLG, MB21D2, PPA2, RAF1, RSPRY1, SLC11A1, TGFB1, TSEN15

Column: 1476-4598-12-70-S6.xlsx-c2_all_v3_1_symbols_7ARACNE_FAe-Unnamed_1240
Genes (11): C4orf17, CEP19, DHFR, DPH6, HIVEP2, MGAT1, MRPL9, NDUFA8, SENP6, SERBP1, SRM

Column: 1476-4598-12-70-S6.xlsx-c2_all_v3_1_symbols_7ARACNE_FAe-Unnamed_1241
Genes (12): ARPC1A, CENPI, CFAP53, CUX1, CYP2U1, DNMT1, ELOF1, FCGR3B, NR3C1, RUBCN, RUSF1, UBE2C

Column: 1476-4598-12-70-S6.xlsx-c2_all_v3_1_symbols_7ARACNE_FAe-Unnamed_1242
Genes (11): APOBEC3C, CHRND, CPQ, CYTH2, GAR1, GRPR, GUCY1B1, HPRT1, PCGF3, RNF13, THUMPD3

Column: 1476-4598-12-70-S6.xlsx-c2_all_v3_1_symbols_7ARACNE_FAe-Unnamed_1243
Genes (12): BTBD1, DUT, FBXL7, GPR171, METAP1, PCDH10, PGC, PLRG1, RAD21, TRMT61B, UPF2, UVSSA

Column: 1476-4598-12-70-S6.xlsx-c2_all_v3_1_symbols_7ARACNE_FAe-Unnamed_1244
Genes (12): ABCE1, CRYBB2, DPH3, LTBP2, MAPK14, MRPS18B, NPY2R, RAD54L, SMARCC2, TACC3, TBP, TMEM121

Column: 1476-4598-12-70-S6.xlsx-c2_all_v3_1_symbols_7ARACNE_FAe-Unnamed_1245
Genes (12): ADCK1, CASP9, CIITA, GPSM2, GRK4, KLHL5, MED16, PTH, RPS27A, SFPQ, STOX2, ZMPSTE24

Column: 1476-4598-12-70-S6.xlsx-c2_all_v3_1_symbols_7ARACNE_FAe-Unnamed_1246
Genes (12): ADCY2, ANKRD37, AP1G2, CMKLR2, GTF3C3, IRAK1, KICS2, PEAK1, RBBP8, RGS12, SALL2, TOR1AIP1

Column: 1476-4598-12-70-S6.xlsx-c2_all_v3_1_symbols_7ARACNE_FAe-Unnamed_1247
Genes (12): CNOT6L, CXCL10, DEK, F11, PDAP1, POLR2H, ROCK1, SNRPA1, SNRPB2, TCF19, ZBTB49, ZNF474

Column: 1476-4598-12-70-S6.xlsx-c2_all_v3_1_symbols_7ARACNE_FAe-Unnamed_1248
Genes (11): AURKAIP1, CDK9, DEUP1, FKBP1B, MT2A, PRIM2, RAB3C, RAD21, RAD51C, S100A2, TADA2B

Column: 1476-4598-12-70-S6.xlsx-c2_all_v3_1_symbols_7ARACNE_FAe-Unnamed_1249
Genes (11): CDC42EP3, GJB3, GTF3C2, IGFBP5, JARID2, PLEKHA2, SORCS2, TARS1, VTCN1, WASHC4, ZFYVE28

Column: 1476-4598-12-70-S6.xlsx-c2_all_v3_1_symbols_7ARACNE_FAe-Unnamed_1250
Genes (12): C4orf50, CEP19, CHIC2, DRC4, LSM12, POC5, RAD51D, SCN1B, SPIB, TCF3, TRIM14, ZBED11

Column: 1476-4598-12-70-S6.xlsx-c2_all_v3_1_symbols_7ARACNE_FAe-Unnamed_1251
Genes (12): ALDH1A1, CCN2, CCNA2, CENPH, CHTOP, COL1A2, E2F2, HOXA4, JAKMIP1, NCAPG, PRDX6, SPART

Column: 1476-4598-12-70-S6.xlsx-c2_all_v3_1_symbols_7ARACNE_FAe-Unnamed_1252
Genes (11): ATP8B4, BAZ1A, BLID, CFAP184, GNAI2, HMGB1, MSH2, RCN2, RSRC2, TARDBP, WDR19

Column: 1476-4598-12-70-S6.xlsx-c2_all_v3_1_symbols_7ARACNE_FAe-Unnamed_1253
Genes (12): ABCA1, CNOT4, DCAF4L1, DNAL4, FEN1, FJX1, GMPR2, RNF112, TCL1A, TRDMT1, UCHL1, ZNF518B

Column: 1476-4598-12-70-S6.xlsx-c2_all_v3_1_symbols_7ARACNE_FAe-Unnamed_1254
Genes (12): BUB1, CEMIP2, CEP135, FAM184B, GTPBP2, HOOK1, IFT25, KCMF1, KCNA3, KIAA0513, MYLK, PRKDC

Column: 1476-4598-12-70-S6.xlsx-c2_all_v3_1_symbols_7ARACNE_FAe-Unnamed_1255
Genes (11): ADGRL3, CCKAR, CHN1, CNTN2, GOSR2, GPSM3, HIRA, NF1, NUP155, PTPN7, SNX13

Column: 1476-4598-12-70-S6.xlsx-c2_all_v3_1_symbols_7ARACNE_FAe-Unnamed_1256
Genes (12): ADIPOR2, CACNG1, CDC73, DHCR24, GNL3, H2AZ1, OPRPN, PIMREG, PSMC4, SCRIB, SNRPA, UGDH

Column: 1476-4598-12-70-S6.xlsx-c2_all_v3_1_symbols_7ARACNE_FAe-Unnamed_1257
Genes (12): AKAP12, ARF3, COPA, DEK, GPT2, HIRA, KCTD8, KDM3A, MTHFD2L, PSME1, TM2D2, TNS2

Column: 1476-4598-12-70-S6.xlsx-c2_all_v3_1_symbols_7ARACNE_FAe-Unnamed_1258
Genes (12): CDIP1, EXOSC10, GP5, NUCKS1, RAB5A, SIX2, SLBP, STBD1, UBA6, YME1L1, ZNF157, ZWINT

Column: 1476-4598-12-70-S6.xlsx-c2_all_v3_1_symbols_7ARACNE_FAe-Unnamed_1259
Genes (12): ACTR8, CCNG2, CLIC5, E2F7, GABBR1, HECA, KRT2, NUP214, PDAP1, RNF213, RP2, SOWAHB

Column: 1476-4598-12-70-S6.xlsx-c2_all_v3_1_symbols_7ARACNE_FAe-Unnamed_1260
Genes (11): ARHGAP24, AUNIP, CRACDL, DAO, ELAVL1, HPGDS, PIP4K2B, RAB3D, SNX2, XAF1, ZBTB24

Column: 1476-4598-12-70-S6.xlsx-c2_all_v3_1_symbols_7ARACNE_FAe-Unnamed_1261
Genes (12): DRD2, ELOC, GSTZ1, HSPA5, MYC, PDCD10, PTPN13, SESN3, TCP1, TOP3B, TSPAN5, ZNF24

Column: 1476-4598-12-70-S6.xlsx-c2_all_v3_1_symbols_7ARACNE_FAe-Unnamed_1262
Genes (12): ATP6V1B2, CCSER1, CDC20, CUL2, EML2, HMBS, JARID2, NCOR1, SLC39A8, TCP11, TIMM29, UPF3A

Column: 1476-4598-12-70-S6.xlsx-c2_all_v3_1_symbols_7ARACNE_FAe-Unnamed_1263
Genes (12): ABHD13, CENPO, CFAP299, CXXC4, DAPP1, GNS, KLK8, KPNA1, MGAT4C, PLIN3, POLR1D, SRP72

Column: 1476-4598-12-70-S6.xlsx-c2_all_v3_1_symbols_7ARACNE_FAe-Unnamed_1264
Genes (12): DAZAP1, FBXO43, FTL, GPRIN2, LEF1, LYAR, NIBAN1, PPIL6, RIMS1, SOD2, TET2, TRH

Column: 1476-4598-12-70-S6.xlsx-c2_all_v3_1_symbols_7ARACNE_FAe-Unnamed_1265
Genes (9): ARHGEF10, BAZ1B, CCT2, CD37, KDELR1, NPEPPS, RRH, SNCG, UBE2E1

Column: 1476-4598-12-70-S6.xlsx-c2_all_v3_1_symbols_7ARACNE_FAe-Unnamed_1266
Genes (12): ARSJ, ATP1A2, HAAO, IL27RA, LRIT3, MLN, MTMR4, NFE2, PDSS1, SAFB, SPATA17, TULP3

Column: 1476-4598-12-70-S6.xlsx-c2_all_v3_1_symbols_7ARACNE_FAe-Unnamed_1267
Genes (12): ADAMTS2, ALPK1, ARL15, CD44, FBXW2, GINS4, IGF1R, LSM1, PDE5A, PGM3, SVOPL, TFE3

Column: 1476-4598-12-70-S6.xlsx-c2_all_v3_1_symbols_7ARACNE_FAe-Unnamed_1268
Genes (10): AEBP1, CCL2, GPX7, NDNF, NOL12, PYROXD1, RIPK1, SLC15A1, USP53, YWHAH

Column: 1476-4598-12-70-S6.xlsx-c2_all_v3_1_symbols_7ARACNE_FAe-Unnamed_1269
Genes (12): AIMP1, BBS12, BTBD3, CSRP3, MED13, MIS18A, MMP3, MPHOSPH6, OSBPL3, TBPL1, TFF2, TRPC3

Column: 1476-4598-12-70-S6.xlsx-c2_all_v3_1_symbols_7ARACNE_FAe-Unnamed_1270
Genes (12): ANKRD9, BAZ1B, CCSAP, CDH16, COQ10A, CORO2A, DTYMK, ERAL1, FARS2, FAT4, FREM3, SLC7A1

Column: 1476-4598-12-70-S6.xlsx-c2_all_v3_1_symbols_7ARACNE_FAe-Unnamed_1271
Genes (12): ARID4B, C4orf33, CFAP61, DARS1, DNM1L, ENY2, ESR2, MTPAP, PRKCB, RBM6, TAF2, TRIM61

Column: 1476-4598-12-70-S6.xlsx-c2_all_v3_1_symbols_7ARACNE_FAe-Unnamed_1272
Genes (10): ARC, CD300LF, COL21A1, DDX60L, FUS, KIAA0319L, PKP1, SNAPC5, TNFSF15, TP53BP2

Column: 1476-4598-12-70-S6.xlsx-c2_all_v3_1_symbols_7ARACNE_FAe-Unnamed_1273
Genes (12): ANAPC4, CCDC110, CCNY, KCNK10, KLHL2, NFE2L2, PINX1, PTPN7, PTPRJ, SERPINI2, SLC6A6, ZNF214

Column: 1476-4598-12-70-S6.xlsx-c2_all_v3_1_symbols_7ARACNE_FAe-Unnamed_1274
Genes (11): ACVR2A, C15orf61, CNOT9, CPE, DAAM1, DAP, DEAF1, HSDL2, MAX, MDC1, TRIML2

Column: 1476-4598-12-70-S6.xlsx-c2_all_v3_1_symbols_7ARACNE_FAe-Unnamed_1275
Genes (12): ACADS, BCL2L11, ENTPD2, ME2, MSN, PLEKHG4B, RHBDL2, SPC25, TLL1, TMEM209, TMTC3, TUBGCP4

Column: 1476-4598-12-70-S6.xlsx-c2_all_v3_1_symbols_7ARACNE_FAe-Unnamed_1276
Genes (11): AGPS, ANKRD33B, INA, MAP4K5, NCAPD2, RAB1B, RBL1, SAP30, SLC46A3, TARBP1, TM9SF4

Column: 1476-4598-12-70-S6.xlsx-c2_all_v3_1_symbols_7ARACNE_FAe-Unnamed_1277
Genes (11): ARNT2, DPF1, ID4, KHDC4, LYPLA1, MCCC2, NPM1, OTULINL, RBM39, RNPS1, TMEM53

Column: 1476-4598-12-70-S6.xlsx-c2_all_v3_1_symbols_7ARACNE_FAe-Unnamed_1278
Genes (12): ABCB7, AOC2, CEP44, CLIP1, FBXL7, MTFR1L, PRKDC, RIDA, SART3, SELENOP, UCK2, VAT1

Column: 1476-4598-12-70-S6.xlsx-c2_all_v3_1_symbols_7ARACNE_FAe-Unnamed_1279
Genes (12): ARHGDIB, EBNA1BP2, KCNJ4, NT5C3B, PDCD4, PML, SLC10A2, SNX18, TLR3, TMEM97, TOMM22, TRIP6

Column: 1476-4598-12-70-S6.xlsx-c2_all_v3_1_symbols_7ARACNE_FAe-Unnamed_1280
Genes (10): FAT2, KLKB1, MISP, OR2H1, PAK1, PPARGC1B, SAXO6, SIM1, THOC1, XPO5

Column: 1476-4598-12-70-S6.xlsx-c2_all_v3_1_symbols_7ARACNE_FAe-Unnamed_1281
Genes (10): AK2, ATG5, DUSP12, FAM81B, GPLD1, HHEX, LMNB2, MLH1, ZFP42, ZNF180

Column: 1476-4598-12-70-S6.xlsx-c2_all_v3_1_symbols_7ARACNE_FAe-Unnamed_1282
Genes (10): A4GNT, BPI, GJA5, IL18RAP, OXA1L, RHOU, SLC7A11, UQCRH, USP14, WDR36

Column: 1476-4598-12-70-S6.xlsx-c2_all_v3_1_symbols_7ARACNE_FAe-Unnamed_1283
Genes (11): ATP6AP2, COMMD1, CSNK1E, CTBP2, DCAF6, DNASE1L3, DPM1, POLN, PRKCD, SEPTIN2, TNFAIP8

Column: 1476-4598-12-70-S6.xlsx-c2_all_v3_1_symbols_7ARACNE_FAe-Unnamed_1284
Genes (10): DDX51, GSPT1, IL3, ITSN1, MAGED2, MED17, MXD4, NDUFB9, UCN, XPO1

Column: 1476-4598-12-70-S6.xlsx-c2_all_v3_1_symbols_7ARACNE_FAe-Unnamed_1285
Genes (11): CYP2C18, ECI2, FKBP1A, METAP2, MROH9, OS9, PDLIM4, PSAPL1, RAB35, STRN4, TRIM44

Column: 1476-4598-12-70-S6.xlsx-c2_all_v3_1_symbols_7ARACNE_FAe-Unnamed_1286
Genes (11): BAALC, CASK, DCAF16, DUSP7, FEZ2, HIP1, IL4, PSMA4, TFDP2, TM9SF2, WAS

Column: 1476-4598-12-70-S6.xlsx-c2_all_v3_1_symbols_7ARACNE_FAe-Unnamed_1287
Genes (11): BTAF1, BUD23, CASP8, DUX1, GMNN, NPNT, PKD2L2, PLEKHG2, TLR1, UCP2, VAMP3

Column: 1476-4598-12-70-S6.xlsx-c2_all_v3_1_symbols_7ARACNE_FAe-Unnamed_1288
Genes (11): AKR1C3, API5, DCK, MUC1, NLGN3, NUDT6, SAP30, SEMA6A, SMIM14, SRSF2, WNT8A

Column: 1476-4598-12-70-S6.xlsx-c2_all_v3_1_symbols_7ARACNE_FAe-Unnamed_1289
Genes (11): AGBL2, CCNC, CSK, CTPS1, EID1, FGF5, PCGF5, RBM3, RBM47, SLC4A9, TOP1

Column: 1476-4598-12-70-S6.xlsx-c2_all_v3_1_symbols_7ARACNE_FAe-Unnamed_1290
Genes (10): APBB2, AQP1, CLTA, DDX11, DPEP1, EP300, MAGEF1, SLC7A5, TMEM161A, WDR49

Column: 1476-4598-12-70-S6.xlsx-c2_all_v3_1_symbols_7ARACNE_FAe-Unnamed_1291
Genes (11): AHR, BLK, CMBL, EFNA3, EIF4A3, LRRC66, PCDHB15, RBMS3, SCP2, SGPP1, ZNF100

Column: 1476-4598-12-70-S6.xlsx-c2_all_v3_1_symbols_7ARACNE_FAe-Unnamed_1292
Genes (10): CCNE2, GNPAT, ID3, OR2F1, PHAX, RNF14, SLC6A7, TJP2, UBXN8, USP46

Column: 1476-4598-12-70-S6.xlsx-c2_all_v3_1_symbols_7ARACNE_FAe-Unnamed_1293
Genes (10): CEBPB, ILF3, LMNB1, MYOZ3, PGK1, PIP4K2A, PRKCA, THY1, TNC, ZNF709

Column: 1476-4598-12-70-S6.xlsx-c2_all_v3_1_symbols_7ARACNE_FAe-Unnamed_1294
Genes (11): CKS1B, CYP2B6, GBP2, GFI1, GRIA1, HIPK2, KDR, KMT5A, NCAPH, TADA2B, ZNF862

Column: 1476-4598-12-70-S6.xlsx-c2_all_v3_1_symbols_7ARACNE_FAe-Unnamed_1295
Genes (11): ADRA1B, B3GAT2, CNBP, DIABLO, ERICH5, HOPX, MAPK1, NDC1, PRPS2, RPL21, ZBTB22

Column: 1476-4598-12-70-S6.xlsx-c2_all_v3_1_symbols_7ARACNE_FAe-Unnamed_1296
Genes (11): CCL13, CENPC, GABRA1, GDE1, GRIN3B, KDM5B, NBN, NKG7, PTMS, TIMELESS, ZNF410

Column: 1476-4598-12-70-S6.xlsx-c2_all_v3_1_symbols_7ARACNE_FAe-Unnamed_1297
Genes (11): BAG1, CRCP, GIP, METTL21A, MPP1, NCSTN, PHF13, RIOX2, TENM2, TJP3, TMPRSS11B

Column: 1476-4598-12-70-S6.xlsx-c2_all_v3_1_symbols_7ARACNE_FAe-Unnamed_1298
Genes (9): BMPR1A, EZH2, LUC7L2, MYCL, ODF1, PPA2, RTN3, TBX5, UGT2B7

Column: 1476-4598-12-70-S6.xlsx-c2_all_v3_1_symbols_7ARACNE_FAe-Unnamed_1299
Genes (11): AASDHPPT, B9D2, BPTF, BTNL3, DEPDC5, IGSF6, KIF2C, MYT1L, SMIM14, SULT1B1, SUMO1

Column: 1476-4598-12-70-S6.xlsx-c2_all_v3_1_symbols_7ARACNE_FAe-Unnamed_1300
Genes (10): ABI2, AURKB, BTNL9, IFITM2, LMAN2, OSTC, PSME2, SULT1E1, TBPL1, ZNF445

Column: 1476-4598-12-70-S6.xlsx-c2_all_v3_1_symbols_7ARACNE_FAe-Unnamed_1301
Genes (9): CTSG, CXCL5, GDF10, GLUD1, IGSF9B, IRF2, PLPBP, PRKD2, SSPN

Column: 1476-4598-12-70-S6.xlsx-c2_all_v3_1_symbols_7ARACNE_FAe-Unnamed_1302
Genes (11): ABHD12B, CXCL3, GSTO1, PDGFB, PRP4K, PYGL, TBCD, TMEM59, UGT3A2, UQCC2, XPO1

Column: 1476-4598-12-70-S6.xlsx-c2_all_v3_1_symbols_7ARACNE_FAe-Unnamed_1303
Genes (11): C9, CHAF1A, FGL1, MAPK3, MKX, PNPT1, PPEF2, PUM3, SUOX, THOC2, TNFRSF4

Column: 1476-4598-12-70-S6.xlsx-c2_all_v3_1_symbols_7ARACNE_FAe-Unnamed_1304
Genes (10): DAB2, DNM1L, EFCAB12, GTF2H2, H2AC7, IFRD2, LIN7B, MAPK12, PRKG2, TXNDC17
